Gene lists read by software from the paper's tables and supplementary files (Rummagene). Names were converted to human gene symbols, whatever the organism studied; row order is not kept.

Genes (11): FOS, CYCS, APAF1, CASP9, JUN, BIRC5, HSPA1A, CASP3, GAPDH, MLKL, PMAIP1
Column: pone.0100127.s003.doc-0-Unnamed_0
Caption: USA. The complete list of gene-specific real-time primers in this study is available in **Table S3**  Description of primers selected for validation by Real-Time RT-PCR. (DOC)  Click here for additional data file

Paper: PMC4069059
